Paper: PMC11046807
Gene lists read by software from the paper's tables and supplementary files (Rummagene). Names were converted to human gene symbols, whatever the organism studied; row order is not kept.

Column: 12885_2024_Article_12275.nxml-Table_2-Name
Genes (7): ALKBH5, CDK2, CDK4, DDIT3, FTO, METTL14, METTL3
